Paper: PMC11387492
Source: Rummagene, which extracts columns of genes from supplementary tables. Genes are given as human symbols even where the study used another organism, and not in the table's order.

Column: 41598_2024_Article_71884.nxml-Table_2-Gene
Genes (6): CDKN2A, ATM, MSH2, BRCA2, BRCA1, PALB2

Column: 41598_2024_Article_71884.nxml-Table_3-Gene
Genes (18): MRE11, TERF2IP, BRIP1, CHEK2, ACD, POLE, RECQL4, MITF, GALNT12, FANCM, ERCC4, RAD51C, FANCA, MUTYH, RAD51B, SDHA, BLM, FANCE

Column: 41598_2024_71884_MOESM1_ESM.docx-0-gene
Genes (89): SMARCA4, FLCN, CDK4, FANCF, ERCC4, STK11, SDHA, SUFU, BMPR1A, WT1, PTEN, GATA2, BLM, POLE, ERCC1, NF1, SLX4, FANCM, KIF1B, TSC2, CDH1, RINT1, BRIP1, TMEM127, NBN, CASR, FANCD2, TERF2IP, ERCC2, RECQL4, PTCH1, TERT, ERCC3, ACD, FANCE, HOXB13, NTHL1, PALB2, DIS3L2, DICER1, PDGFRA, RAD50, CDKN2A, MSH6, MRE11, RB1, RAD51, RAD51D, MLH1, RAD51B, RET, MSH3, PMS2, SPINK1, AKT1, XPC, FANCB, BARD1, MUTYH, KIT, SDHB, APC, FH, FANCA, CEBPA, MET, BRCA1, RHBDF2, DDB2, ABRAXAS1, ATM, RUNX1, FANCG, ERCC5, CHEK2, TSC1, POLD1, TP53, CDKN1B, EPCAM, MSH2, SMARCB1, BRCA2, GALNT12, NSD1, LZTR1, FANCI, XRCC2, BAP1

Column: 41598_2024_71884_MOESM1_ESM.docx-1-Gene
Genes (7): ACD, RAD51C, BRIP1, POLE, MRE11, TERF2IP, SDHA

Column: 41598_2024_71884_MOESM2_ESM.xlsx-Plan1-Supp_Table_Gene_variants_per_patient
Genes (24): RECQL4, RAD51C, FANCA, ATM, GALNT12, POLE, CDKN2A, BRCA1, MITF, MUTYH, BRCA2, TERF2IP, CHEK2, BLM, SDHA, RAD51B, ACD, PALB2, BRIP1, FANCM, MRE11, MSH2, ERCC4, FANCE
